Gene lists read by software from the paper's tables and supplementary files (Rummagene). Names were converted to human gene symbols, whatever the organism studied; row order is not kept.

Genes (6): TGM2, MCAT, LAMP1, PCNA, MCM2, LDHA
Column: mmc2.docx-10-Protein

Paper: PMC12274832
